Paper: PMC6063898
Source: Rummagene, which extracts columns of genes from supplementary tables. Genes are given as human symbols even where the study used another organism, and not in the table's order.

Column: 41467_2018_Article_5373.nxml--Gene_symbol
Caption: their target genes. To classify enhancers that are altered in the 3080 compared to 5**1**  The top 10 nearby genes with the most altered Group-1 enhancersMGMTST18WDFY4C17orf50WBSCR17ACTL8MAP3K21SORCS3BHLHA9TTR
Genes (10): GALNT17, PGBDF, ACTL8, MAP3K21, WDFY4, SORCS3, MGMT, BHLHA9, TTR, ST18

Column: 41467_2018_5373_MOESM4_ESM.xlsx-Sheet1-Unnamed_9
Caption: their target genes. To classify enhancers that are altered in the 3080 compared to 5**1**  Supplementary Data 1
Genes (637): MN1, PRELID2, TFAP2B, EPHA7, ARNT2, LGI2, CRISPLD2, SAMD5, HPN, RGS12, RRBP1, TAF4, AGRN, ZHX2, PTTG2, OMA1, CDK2AP1, TEK, PPP1R14C, ZBTB11, SLC6A1, NKX2-6, DPYS, DLG2, LYZL2, EDN3, MED9, AKAP8L, ATE1, DNLZ, MOK, SUCLG1, KIF26A, ZNF366, MESD, ENC1, SLC4A5, IGF2BP3, MARK2, PAX8, KPNA6, ATP9A, GRID2, SPRY4, SHROOM4, EMILIN3, TEAD1, PRDM1, GABPB2, ARHGEF28, PADI2, CD82, KAZN, KCNC1, NLGN1, DIPK2A, DSCAM, KCNMB1, PLEKHA7, LRRC4C, VLDLR, DCTD, AGO2, GRIN2B, CRACD, ARHGEF26, NPY2R, VGF, INO80, NIF3L1, STX6, RUMY1, MICAL2, LRRFIP1, MAPK1, DAB2IP, MEF2C, LMO1, SMC2, KCNIP1, HS3ST5, H4C1, DAD1, MPZL1, DMD, CEP164, ZBTB7C, FER1L6, POU4F1, ABR, NEDD4L, FSIP2, CSRNP3, CAPN15, E2F7, SPOCK1, PIK3R2, HIP1R, DNAH11, PTPRO, EIF3CL, MYO10, EIF4G3, CES1, DNAH5, FOXG1, PEPD, ISYNA1, PHLPP1, PRKAG2, CCDC33, PREP, SACK1E, JAKMIP2, HIVEP3, E2F6, KIRREL1, PNPT1, GPR119, EXT1, ZDHHC17, YWHAE, CCDC160, ATOH8, MGST2, CCDC68, TSPAN14, ARHGEF10L, ASTN2, FAM53B, OR6Q1, MS4A6A, GREB1L, CDC42EP4, ITGA1, HUNK, WLS, KRTAP10-6, EPHA4, PSME4, APBB2, ZNF517, PTPRF, CHST11, CNGB1, OR9Q1, OVCH1, AKAP6, CFAP20DC, AEBP2, NCBP1, B3GAT2, ABCD1, MACROD1, SPAG1, EYA2, RAD51AP2, SLC9C1, ENTPD6, PHYHIPL, SORCS3, GAS7, TNRC18, EPSTI1, CCDC85A, ADGRB3, ADAM18, TLCD3A, WNT5A, TNIK, RAPGEF2, DAAM1, BUB3, PSMD1, PSD2, GALNT17, FAM13C, ZNF292, GALNT10, DROSHA, MITF, ST6GAL2, WHAMM, MBP, ZNF438, SYNPR, TMEM184B, COL11A1, EGFR, CCSER2, LYPD6B, CDH5, MTMR3, SECISBP2, SULF1, TTR, SKIL, STK32B, WDR48, EXOC2, TRIM32, PDLIM1, GLIPR1, ADARB1, MRAS, PAX2, ALK, SIPA1L1, KY, APOB, SPRY1, SIAH3, CDH4, FBXL7, TRAF3IP2, ZNF462, SRGAP1, NOL4, SGO1, PDE1A, TCF4, MAP3K1, SEMA5A, SLC25A25, PCDHAC2, GRIA2, SPARCL1, YWHAG, ZNF804A, KCNG1, MSX2, PLK2, GSG1L, PDGFC, DHX36, BHLHA9, LAPTM5, PSMB7, NKX1-2, LANCL3, UBE2S, PLXNA2, PLD5, SLC16A9, PAFAH1B1, ABTB2, FAM216B, ENOX2, SNRNP70, CCDC85C, GNA12, CACNA1E, MFSD12, PLXNB2, IQSEC1, PRICKLE1, BMPR1A, MAML3, ZC3H3, FOXB1, EFCAB5, PDE1C, APBA2, UST, PRSS12, GTF2IRD1, GPR151, RUNX1T1, PSMD7, POLR1D, PGBD5, IL10RA, MSANTD4, PLCE1, PTPRS, TMEM114, CHST7, DAP3, RIT2, ARID5B, PGBDF, PFKL, SEPTIN10, MOCS2, TGFBR2, TNFRSF19, VASN, GRAP, TMEM242, SLC27A1, C9orf152, SF3A3, PRPF31, METRNL, FAM20C, RALGDS, BRF1, CSTPP1, OR6V1, BARHL2, HDGFL1, ZFP64, KBTBD12, CDC42BPG, SETBP1, CFAP90, COL5A1, ENOX1, VAMP3, LRATD1, DYNC1I1, CALM1, CHORDC1, SNX4, ETS2, NMT2, VAT1L, TJP1, ATP5PO, SDC2, BICRA, PIK3C2B, PLXNA4, METAP2, SDK2, DLGAP1, FBRSL1, TNFSF11, PLXNA1, OXR1, SOX11, RAB14, LMNTD1, TRIB2, WWTR1, LOXL4, FAM168A, NTM, RAD23B, LYL1, ADAMTS3, ADCK1, RAB4A, GPR176, KCNJ16, KIAA1549L, SLC40A1, ACTG2, LRP5, AIF1L, SREBF1, ADAM10, SCFD2, HYI, LIMCH1, USP22, RGS4, FOXO1, PRDM8, ARL6IP4, DPP10, PABPC3, SNX31, BDH1, ADD2, CPB2, CALY, IRX6, PPP3R2, METTL4, ST18, ADGRB1, FCGR2A, PKN2, NEFM, FAM78A, ACAA2, ACBD6, GNAQ, CLVS2, PTPRK, C3orf80, DMAC1, FAM169A, NEFL, FAM171A1, MEOX2, GRID1, RBMS3, ZFP42, GSE1, KCND3, COMP, C1QTNF1, PPP2R2B, ACVR1, MCHR1, HECW1, GGA1, SGMS1, BMPR1B, CARS1, PLA2G4A, MDGA2, COA6, MGMT, KANK1, MAB21L2, KCNQ2, PIK3R1, ANKRD11, PPP2R2A, PPP1R1C, MYO9B, CXCL11, KIT, YIPF2, ANO1, ZFAND3, ITPR1, PAF1, CCL25, MAPKAP1, ANKRD36B, RUSC1, PPP1R37, DISC1, TXNDC2, POU2AF2, CTSC, RBFOX2, PDS5B, ACER2, TSHZ2, SMG6, PUM3, NID1, ENOSF1, SHISA2, CBLN2, DERL1, RALYL, RHEB, EPHB1, AMER2, ZNF473, PMEPA1, BTBD3, SH3PXD2B, PRPF18, CCDC80, ADGRL1, TOX2, SERTAD2, ARHGAP18, RASA1, TNFRSF10B, CCN2, PANX1, COPS8, MTARC1, SHH, COX7B2, SLC44A1, STC1, MAP2, FLRT1, MC2R, DOC2B, SCN10A, RPS29, TMEM100, ART4, MTUS1, TMCC2, ATP2A3, KCNV1, SNTB1, LRRC70, LAMC3, NDUFB7, ANK3, ABCB4, KDM1B, KDM6B, ADAM19, OLFM4, PLEK, SGSM3, VPS37B, COL14A1, BICD1, NMUR2, ACTL8, SCARB1, MTSS1, CCDC8, RFX2, LRRC18, CASKIN1, INPP4B, COMMD9, SARDH, C14orf180, ST8SIA2, TAS2R1, ANKH, PSG2, IGFBP2, PDE5A, MTNR1B, TDRD3, PGPEP1, ETNK1, AMOTL2, CTCF, SP2, SIGLEC15, LRRTM4, EBNA1BP2, WDFY4, GPC4, RARB, OCSTAMP, TLE4, CDH2, NABP1, SYNPO, GPC3, SPARC, ARAP2, PHB1, SULF2, TMEM196, ATXN7L1, SOWAHB, MFAP3, PDGFB, BLTP3A, THUMPD2, TAX1BP3, LDLRAD4, LIMA1, CDH13, CUX1, SMARCA1, RASGRP1, PTCHD4, IFNAR2, RPL17, SLC18A1, SRSF10, ZNF787, ARHGAP35, FBXW11, SRC, BRD4, SEZ6L, DSCAML1, CSPG4, TNR, PXDN, MRPL13, AQP4, PPFIBP2, P2RY1, RINL, PPP1R12B, PRDM2, NANP, AUTS2, SALL4, SNN, CSMD1, FAM78B, GRIA1, GNPDA1, KCTD1, KIAA1614, BMP7, SKOR1, SLC9A9, AHDC1, MC4R, ZMIZ2, TMEM233, HTRA1, EFEMP1, ACTBL2, ALDH3A2, GOLPH3, ADAMTS6, KRR1, NDUFB9, COL25A1, SCN11A, PPP3R1, FREM2, RAI1, INPP5A, RAD9A, MAP3K21, CAVIN4, ANP32E, TSN, TCP11, ADAMTS20, BCOR, SLIT1, SLITRK2, NDUFA8, CAMSAP2, PREX1, ARK2C, VAV1, LARP1, DGKI, P3H2, TGIF1, SLC8A1, SPRED2, ZNF521, ADGRL3, CYTH3, PLXNC1, TCF12, CYB561, C6orf118, ATOH1, TPST2, AGK, FAR2, IP6K2, RHBDL1, SLF2, ZNF532, SLCO5A1
